Gene lists read by software from the paper's tables and supplementary files (Rummagene). Names were converted to human gene symbols, whatever the organism studied; row order is not kept.

Genes (10): C4A, C9, C6, C3, C2, C12orf57, PLAC8, SUPT20H, C7, C5
Column: ao2c01402.nxml--
Caption: developed pyrolysis model for PLA/MEL/APP. The summary of the model is presented in Tables 1–**3**  Thermal–Physical Properties of Condensed-Phase Components for Sensitivity AnalysisaC1C2C3C4C5C6C7C8C9C10C11C12C13C14C15C16C17

Paper: PMC9202049
